Source: Rummagene, which extracts columns of genes from supplementary tables. Genes are given as human symbols even where the study used another organism, and not in the table's order.

Genes (7): BASP1 E2F2 NCAPG PPP1R3A PPP1R3B PTEN SPRY1
Column: v1.xml-Table_1-Transcript

Genes (17): CCL11 CCL3 CCL4 CCL5 CCL8 CCR1 CCR2 CXCL1 CXCR2 CXCR5 FASLG ICAM1 IL11 IL1RN IL2RB IL2RG SPP1
Column: v1.xml-Table_2-Transcript

Paper: PMC11846127
